Source: Rummagene, which extracts columns of genes from supplementary tables. Genes are given as human symbols even where the study used another organism, and not in the table's order.

Genes (11): ADAMTS1, ADAMTS5, CCL2, LCN2, MMP10, MMP13, MMP2, MMP3, TIMP1, TIMP2, TIMP3
Column: Table2.docx-0-Primer_name

Paper: PMC12011853
